Paper: PMC7814117
Source: Rummagene, which extracts columns of genes from supplementary tables. Genes are given as human symbols even where the study used another organism, and not in the table's order.

Column: 41598_2020_Article_80680.nxml--Unnamed_0
Caption: most up and down-regulated DEGs in three categories of comparison are listed in Table **4**  Differentially expressed genes (DEGs) between GATA3-mutant versus normal and GATA3-non-mutant versus normal and GATA3-mutant versus non-mutant tissues according to the TCGA data3.33E−24CHRNA9CGAPCSK1TRH1.83E−45NRAPTNNC2TCAPACTA19.82E−22S100A7ACARTPTCST41.49E−120PYGMATP2A19.25E−87AMY2AC8orf34ZPLD13.11E−16MYOCMSLNDMBT1MYH2SMR3B
Genes (21): CHRNA9, AMY2A, FDCSP, TNNC2, CSAG1, ATP2A1, CST4, ZPLD1, C8orf34, FABP7, GATA3, CST5, CGA, PYGM, CSN3, ACTA1, CKM, MAGEA12, CSN1S1, CPLX2, NRAP

Column: 41598_2020_Article_80680.nxml--FDR
Genes (21): PCSK1, DMBT1, MYOC, CGA, TCAP, SMR3B, AMY2A, ATP2A1, CHRNA9, ACTA1, TRH, MYH2, NRAP, CST4, C8orf34, S100A7A, TNNC2, PYGM, CARTPT, MSLN, ZPLD1
